Source: Rummagene, which extracts columns of genes from supplementary tables. Genes are given as human symbols even where the study used another organism, and not in the table's order.

Genes (1755): NXNL2, INSYN1, SCML2, COL5A2, SP2, TPPP, SHISA9, ZNF493, CYP11A1, HNRNPUL2, COL6A2, STMN3, CDKN1A, EIF2A, CTSD, HLA-DMA, RNF122, NYNRIN, PI3, SERPINE3, HRCT1, GPR162, CCBE1, MFAP4, UBTD1, MFAP5, CRTAC1, RASGRF1, NRXN3, MDFI, COL1A1, SVEP1, MBD3, SLC67A2, GIT1, CCDC107, GABARAPL2, APOBEC3H, EXOC3L4, SLC35G2, SPATA18, NELL1, KRT80, EPS8L2, CORO2A, UMOD, TGFB1I1, SLC16A1, HLX, GABARAP, SAMSN1, PAG1, CPNE4, KCNF1, NBPF8, RFLNA, FBXL16, TRPC3, TUB, GJB7, TMBIM1, PGCKA1, EFNB3, TMEM86A, PTGER2, OSBPL6, COL16A1, EYA2, LOXHD1, CALCRL, VSIG1, HCN2, GPR35, PPP2CA, OR1L8, CDH12, ZNF761, PSMA1, SDR39U1, RGS16, H4C2, RPL35A, NXF3, FUT3, FAM216B, GCK, UFC1, LYSMD4, RAG1, PCSK1N, NAP1L3, CREG1, JUN, ABCA6, RECQL4, SIX1, PRRX1, CCDC25, ARPIN, ZNF541, TEX13C, TCEA3, ING1, ZNF492, STEAP4, FBXL3, DSC3, RPL26, PEX10, PIANP, PGF, TMEM236, COL4A6, CSTF2T, TIMCC, STX16, CRCP, RAB5C, ACY1, KCNK17, RITA1, APOL6, SLC38A3, IMPG2, CAMK2N1, FAM131B, RTN2, SLC5A2, SCN2A, SMIM10L1, REEP2, H2AC14, PAK3, SPACA9, BLK, PXDNL, ZNF395, AKAP14, TUBA1A, LAMB1, BTLA, RANBP3L, CMPK2, GOLGA7, PROSER2, KRT18, KIT, ANKRD33B, LRCH2, SLC15A2, RNASE3, TENM1, MMP16, SPAG17, HAS2, H4C4, MT-ATP6, DIO2, LAMB4, DGKI, COL7A1, MALT1, PNLDC1, ASIC3, ZBTB1, MAFK, GSTK1, EN1, ZNF585B, SERF2, GGTA1, SCARA5, CNTN2, RHD, TMEM252, SEMA3B, SMOC1, SLAIN1, CD79B, SLC14A1, INAFM2, STMN2, BEX5, TCAF2, GRM6, OAS3, AHR, PROZ, LIPH, PDGFRB, ZFP91, CDC25A, KIAA1549L, ITGBL1, CYP3A5, ADA, MACROD2, IER2, LHFPL4, EPHA3, PSD3, TTC22, ACAN, ITSN1, NRXN1, HLF, ERAP2, TIAM2, H2BC26, NUDT7, PSG1, ZNF404, SCN4A, RPL17, ZNF852, SOX4, RPL15, FPR2, LIPG, AQP7, ABLIM3, PKHD1L1, CCDC91, AFM, COL11A1, PRDM1, MAMSTR, DPM2, RBM14, ADAMTS3, ANKRD50, BCL11A, TBX6, HORMAD1, WLS, MARCKSL1, ZNF385A, CCDC163, LSM11, GRHL2, STXBP5L, KCNH3, CHERP, COMP, ANXA3, VMA22, PRPH2, BHLHA15, RGS6, ADCYAP1R1, HIF1A, GAL3ST1, HMGA1, IKBKG, NPIPB4, CALCR, SLIT1, CCL8, ST8SIA5, PLXNA4, FAIM2, FKBP4, PRR5, URGCP, CCSAP, SPOCD1, H2BC14, TRIM71, MAFG, PTGIR, ANO5, NXPE1, NNMT, IYD, CBX2, TEX261, SLCO4A1, ASIC1, SIGLEC8, SPATA2L, ZNF418, ALDH1A2, MROH2A, MSTN, EPHA10, TLNRD1, TMEM213, ZNF676, PTPRZ1, RPL9, CXorf38, LRRC37B, PRR7, DIO1, CASQ2, MUC6, SV2A, PCDH9, NRK, DKK3, CCL28, PSD2, TBC1D3L, MRPL36, CPS1, PIGR, SPSB4, TIMP3, BLOC1S5, MTAP, PPFIA2, DNAH11, CD28, C1orf115, SYCE1, ICOS, C5orf46, SLC27A5, KIF1A, UGT3A2, EFHB, TGIF2, SH3BP5, FADS1, PHLDA1, GPR132, ZNF793, MALL, ATP6V1E2, RIOK2, CCNA1, CXCL10, ETV7, LRRC15, GZMK, SLC22A23, ZNF383, TRIM13, GSTM5, PGAP4, SMIM10L2A, OAZ3, FIP1L1, ORM1, PA2G4, NOL3, XPNPEP2, KIF19, LTBP2, NXPH3, POU2AF3, DCAF12L2, PEX19, C22orf42, FLACC1, TBX5, COA3, GOSR2, PLPPR4, CCR10, HPN, STYK1, SLC30A10, ATP8A2, MRPS26, MMP11, GLI2, DUOXA1, TLL2, MCCD1, TK1, ERF, L1CAM, RNF150, AFP, PLPP3, SLC37A2, NPIPB3, NOB1, HHIPL1, ATP5PO, SNPH, SLC4A1, PARG, APOBR, BOK, UBE2F, RIPOR3, SPAAR, ANGPTL2, H3C3, CDPF1, BMP2, OTUD3, ANTXR1, SLA, PALM2AKAP2, DAPK2, CPT1C, PSG6, TMED7, ADAMTS2, BMPER, MEX3B, GPR63, TUBA1B, STX11, SPN, SPDYE6, FAM169A, KRTAP5-9, TMC4, VIPR1, SFRP2, CCL5, NEDD9, TXNDC2, VSIR, PMVK, MXD1, AGR2, PRKAG1, MMP12, RAB7B, SPATC1L, MOXD1, ADCY5, TUBA3E, BEX1, FSCN3, ZFAND2A, PCDHGB7, SPTBN2, TNFRSF13B, TRIB2, RFFL, ARHGEF16, ELOVL4, FAM131C, SH3RF2, GNG4, PECAM1, FLCN, S100A5, ICAM3, GOLGA6L10, WNT5B, OR51E1, BLOC1S6, GPR83, DNAJA4, VGLL3, NPIPB11, HLA-DQA1, SDS, SUSD5, CYP2E1, TUSC1, UQCC5, PRTG, LDHD, GTF2A2, HEATR9, CCR7, ERLEC1, TXNDC5, SLC45A1, SPINK1, RASL11B, NPEPL1, ANKRD2, ANGPT2, S100A10, H3C2, TMEM225B, FXYD3, MDK, TOR4A, MT-ATP8, PLCH2, ADAMTS15, MREG, S100A11, TNFSF4, PKDREJ, FADS2, C1QTNF6, TMIE, AQP6, MFSD2B, CBLN4, SRSF2, GBP5, ADAM19, RAP1GAP, ZNF45, HSPB6, PLCL1, CIMIP2C, CD96, DEPP1, RNF180, CD19, DEDD, RIPK4, CTLA4, CNTD1, ZNF575, ANKRD35, COL6A3, PTTG1IP, LILRA5, GSTM1, ZNF850, MT-CYB, LRIF1, TAP2, TZMP1, TNFSF11, CCDC150, SSC4D, NKTR, SGO1, ATXN7L3B, ZKSCAN4, MYO18B, REEP1, ELFN2, NECTIN4, YWHAZ, ACP3, COPZ2, SC5D, CDH20, ZNF281, MED11, BPI, TAS2R10, HTR1B, LVRN, SLC6A17, TDRD9, PPP1R15B, RASL12, TMEM204, HOXD1, ALOX15B, RGL2, NT5DC3, UBXN10, DPEP2, TMEM45A, CLN6, ROS1, FHL1, SLC14A2, CSRNP1, MMP17, PNMA2, ZIC2, BAIAP2L2, RBAK, EI24, OAT, TM4SF18, HCN1, VWCE, DDX19B, WASF2, NHP2, ZNF37A, SCG2, NT5M, LTK, H1-5, AGPAT1, ZIK1, ALDH1A3, PDXP, MYOZ3, LAMA4, ADAM23, BACE2, ZNF501, NKD1, FER1L5, EGFL6, CACNA2D2, TAGAP, NPC1L1, ZNF677, ANAPC13, GFRA2, LMO3, NAMPT, POLN, TRMT10A, ORAI1, SMN2, CTRC, SH3BP1, RASL10B, RFK, F7, OAZ1, CDKL5, ANKRD31, OLFML2A, ZNF891, CDH18, VAX2, NHLRC1, HINT2, TNFRSF25, SLC12A8, CDCA7L, SPATA22, RCOR2, THSD7A, DEXI, FLRT2, VASN, CLEC18A, FAM174A, ACTA2, SLC9A4, MEOX2, GADD45G, PPP2R2C, CHL1, RNF166, TNFRSF10C, MYOZ1, NCBP2AS2, C1orf74, ZFHX4, FKBP1A, C9orf152, COL12A1, NBPF10, WDR83OS, PCBP1, INHBA, SVOPL, GGACT, TAGLN, PRR29, AVPR1B, ZNF512, LGR5, CEBPZOS, ALPI, TPRG1L, TERT, AMOTL2, WIPF1, CILP, RORC, FRRS1, KCNIP1, FCER2, COX8A, EFCC1, SPATA13, CYYR1, PPP1R14A, DHRS9, TMEM139, GPR137C, CILP2, APOE, RAMP1, RPL26L1, TMOD1, GABBR1, CPTP, HLA-DOA, TMEM88, PARP4, UBE2W, SLITRK6, PELO, GALNT16, SERPINE2, HPSE, CSRNP3, OPALIN, CECR2, COX19, TNN, GFAP, TBX18, BCL2L2, CCDC78, FAM53B, TFAP2A, SSUH2, ENDOG, RTP4, ZNF578, TST, DDC, TYMS, BTN1A1, CA11, CCDC80, DCAF10, RASSF6, ZUP1, KRT7, DEGS2, TPPP3, TSNARE1, TNFRSF18, SLC30A2, LACTB2, FAM162B, RGS1, ASCL3, RASGRP2, CNTNAP2, DLG2, RRN3, SUPT4H1, CEBPA, GREM1, ROBO1, WASHC1, FBXO17, MRPL30, PIGBOS1, OLFM2, AK4, ACSS3, TUG1, HSPB7, ANGPTL4, STX1B, GATA2, NALCN, BMPR1B, CFAP263, ELAPOR1, ROR2, TMEM200B, HAPLN3, PLEKHG4B, OAS2, FKBP1B, ADSS1, LPAR5, GXYLT2, TFPI, IRX3, HTRA3, UGT2B17, TFPI2, PDE6G, ANXA1, RAB42, CCN2, RIMKLA, MRPL4, BCL2L1, ACSM5, MFSD6L, ECI2, CLEC10A, CYP4F2, RNF103, TMEM232, NUDT3, GPR157, IGFN1, TGFB3, RNASEK, TMBIM4, ESRP1, SFTPB, DPP4, CFHR3, MB21D2, TMEM240, POU6F2, MS4A2, GPRIN2, ADAM33, CTAGE1, ADAT2, CDNF, NID2, BHLHE22, MCFD2, MMP2, CATSPERT, AHDC1, NMU, SCART1, KEL, NINJ1, PLPPR3, TMSB15A, SCGB3A2, HPCAL1, TMX2, PVR, CPXM1, NFAM1, HEXA, GPR37, TES, PTK7, EYA1, GMPPA, SLC24A2, MEGF11, GPER1, FNDC4, CAPN8, IFIT1, NIPAL4, SMG8, DHDH, ZNF300, RAPGEF6, FAM177B, C2, LUC7L2, CDKN2B, TMEM109, ZNF12, FGB, ARHGEF35, IDO1, ITGB6, SHISA3, TBX21, POGLUT2, CALB2, AEBP1, AK2, CHADL, ZNF334, COL13A1, PCDHGC3, PDLIM3, ANXA13, RHCG, PHB1, PTH2R, MYL9, NMNAT3, ABI3BP, ERICH3, TMPRSS13, TRPA1, PDE1A, B3GNT5, CRYBB1, SCNN1B, FASLG, TOMM34, ZNF30, DUOX1, ZKSCAN7, OR2AT4, PRAME, NAPSA, PXMP2, DACT1, SNRPE, PCDH10, SLC52A3, ABCA8, POU3F3, ARPC3, PRC1, EIF4ENIF1, ZFP57, AMDHD1, MICAL2, TRIM52, KCP, EPHB3, KCTD14, JKAMP, H1-3, ANKRD24, PLAU, MYL6B, ZNF146, LRR1, KCNG1, H2AC12, EVI2B, BMP7, HOXA1, GRPR, PDPN, SERPINI1, ITGA11, JAM2, NCEH1, SPTB, DPT, PYGO1, MYRF, POSTN, IQUB, HTR1F, GSDMC, ENTPD5, TAP1, FGF9, ARF3, TAF9, GPR55, SUSD4, UBE2U, DENND2A, PAFAH2, SOWAHA, IFIT3, BET1, SOX12, ISG20L2, ALDH1A1, PSG5, LRRC1, FOXL1, TREML1, EPHX4, ATAD3A, TIMM23B, LHB, EQTN, UPP2, MACROD1, LLPH, SLC29A1, PER3, SPACDR, CCR5, TPSD1, VKORC1, SLC16A11, FST, HRC, SLAMF1, GRIK3, MT3, PDGFRA, OVCH2, TBX2, TEX29, SYCP2, PCP4L1, FA2H, FGD1, CAND2, CHML, SYT7, NHSL3, TBXA2R, RCAN1, MAP1LC3C, MOB4, PCDHGA1, ORM2, LRTM3, JUNB, MANEAL, EPGN, ZNF114, PCDHB2, CAVIN4, COL4A5, TRIM39, EDNRA, ARRDC3, VCAM1, RFX8, CLDN12, CCT4, SORCS2, ZNF706, MAP7D2, WTAP, B4GALT4, PLCB4, FABP7, PLCE1, TBC1D24, PRRX2, SERPINF1, SCN5A, RPL39L, OLR1, CFAP92, RAD51AP2, NOD2, CCPG1, ADAMTS18, TMEM132A, LY96, SLC13A4, TP53INP1, OAS1, RNF183, DHRS11, TXNDC9, CDH4, ZAN, BEX2, NUDT12, ALDOC, ZBP1, INHA, SHH, COL9A1, LCN2, NTNG1, GLI1, CDK20, FHL2, SLIT2, ANGPT4, IRF1, ADARB2, STAC2, PCOLCE, DNAJC5B, UBA5, TMT1A, LRRC8C, TMEM209, ACSM6, NECAB3, PICK1, IRX2, CAMK2A, ANKRD62, HS6ST2, CNTN1, FGL2, KDM1A, CLDN1, ADAMTS16, SERPINA1, MRGPRF, OS9, MT-CO2, BCDIN3D, TNF, PKIA, NGEF, AMDHD2, ARPC1A, ATMIN, ABCA4, RORA, SIX4, ATP5PD, PHTF1, IER5L, PRKG1, GPX8, GAS2, MDGA1, CYS1, ASB14, NR2E1, BRI3BP, ZNF667, ZNF423, ZFR2, SLC43A3, BTF3L4, FKBP11, ITGA10, PITX1, SLC29A2, H4C13, FAM81B, VANGL2, CYP26B1, SLC7A10, KRT5, PTRH1, MLC1, NEFL, LYL1, ARSI, TRIM14, NSUN7, S100B, SRL, MMP24OS, MYH13, RHOH, FNDC5, MST1R, PRDX2, ITPRIPL2, DPP6, ULBP2, C8orf48, THAP11, PPP1R1B, MEIS3, ARHGAP20, PHYHIP, MPZL3, MTTP, FAM184B, EPO, ZNF211, SRCAP, MYO3B, RHOV, SLC4A11, DMRT2, CHRM3, SLC6A4, PIP5K1B, DDR2, LRAT, GALE, ME3, CD3D, PSG4, SEMA5B, SPATA21, GIPR, SPIN2B, MFAP3L, IL12RB2, SH3BGRL2, YBX2, FANCB, PRSS12, COL9A3, PASK, SLC35A3, GPX7, EHHADH, EBF3, PLIN2, ITGA9, KIAA1143, PDK3, TPK1, CLN5, TRPV6, IGFBP5, ADAMTSL1, RYR1, SLC29A4, SLITRK5, LTBP3, NWD1, CNKSR2, XPC, CPZ, SPINK2, TNFRSF14, NOTCH3, FOXF2, MT-ND3, PAX6, VNN1, FBXO15, KAZALD1, CRISPLD1, MT1F, MAOA, CHRNA4, LPAR6, IL1R2, CDH11, TWIST1, RRM2, CHST13, GRIN2A, FBN1, RRAGC, PRMT8, RBM12, KLKB1, CST7, FILIP1L, NTM, RND2, MIF, NAALAD2, TMEM170A, KLB, ELANE, PCDH18, VAMP2, AMPH, HEYL, ASPA, ZNF99, SHISA4, ATP2B2, SFN, GPT2, SHOX2, SLC2A12, SERPINA6, CYBRD1, EPHB1, SELENOH, H2AC17, TRAPPC5, PRR13, AARS2, RNF32, APOD, KCNE3, ARRDC1, BFSP1, MBLAC2, SCGB3A1, JPH4, LRRC73, ZNF98, PLS1, SCARF2, GDF15, HPSE2, ZCCHC12, SYT1, LRRC58, SHB, FERMT1, FAM13C, MXRA5, HPX, MGARP, NHEJ1, LY6K, H2BC13, ETV4, GRID1, CRABP2, RNF186, ADAM2, ZNF655, TMEM71, PTP4A2, GP1BB, TMPRSS2, SSC5D, HOXB2, FBN2, VSNL1, STK32C, TMIGD3, SGMS2, CELSR3, DHRS7, ASTN1, FAM167B, TMEM91, ADORA3, TRIM4, EMILIN1, LIPJ, TNFSF9, FDXR, INKA2, ZHX1, MMP9, SLC5A3, ALDH3B1, KLF4, FNIP1, CRYBA1, CIB2, NUP62, NACAD, DNALI1, DERL1, MT-CO1, SPEG, RPL5, H4C3, PPP3R1, HSD3B7, BTBD6, CEACAM3, OSM, GLIPR1L2, PM20D1, CLCC1, HNF1A, DDX19A, LOXL1, TMEM200C, NALF1, IL10, MYLK3, ATF5, LIX1L, ANK1, NAV3, WWC1, NIBAN3, KLHL4, CCDC74B, TRPC6, SHOC1, VWDE, OR52W1, TNFSF13, SMARCC2, GJC3, PRSS2, IPO4, CHMP3, MSX2, TDRD10, SULT1A2, H4C1, KREMEN1, TMEM266, NFATC4, STXBP5, FOXA1, DAAM2, DTX1, THSD7B, SLC43A1, CA9, LUM, FRZB, CCDC136, AXIN2, SPECC1L, MTUS2, SHF, ADRA1A, CHST9, SAYSD1, ADO, WFDC1, LAMP5, ABCA13, PDE4C, NRAP, EEF1AKMT3, POTEF, PON3, PRRT1, PDE10A, LAMTOR1, IFFO2, GALNT13, MAGIX, KIF5A, LFNG, AP1G2, PPP1R36, EPB42, PLEKHN1, GCNA, ZSCAN30, H1-4, EGLN3, KCNAB3, PABPC5, SP6, H2AC25, OGFRL1, MMP28, PRRG2, ZBED1, CTSE, SEC14L6, FIBIN, CBLN3, CDKN2A, MCHR1, SERPINA12, COLGALT2, CARD10, DENND10, SLC38A5, MACC1, ISM2, SSPN, PLA2G4A, MSANTD3, HILPDA, H3C12, PHKA1, TNNI2, TDO2, GPR4, ITGA5, MYOM1, AGTR1, AQP3, IFIT2, NALF2, KRT86, GNLY, MYT1, KIRREL2, RYR2, SLC35E1, UBE3A, CD300C, TMEM179B, MT-ND1, DDIT4L, RFX6, BIRC5, RBP7, GLIS2, TARDBP, PARM1, TNFSF12, CORO2B, TAX1BP3, SHISA2, CREB3L1, LRRN1, CKB, SLC39A4, ZNF471, CTXN1, UGT1A6, FLNC, GSTP1, PKDCC, SCN7A, SAXO4, HOXC10, KCNA3, DOLPP1, PHYHD1, NAA60, ERBB4, SLC35A4, UPB1, SLC1A3, GYS2, EPPK1, SKIDA1, CPEB1, CLDN4, TMEM205, CAVIN2, BSPRY, TMEM119, LY6G5C, ARL17B, CD70, MMP19, RGMA, ENO1, ZNF730, TRIM55, OLFML2B, ILDR2, FRMD5, OPCML, DNAJB13, NEXMIF, BTNL9, GRIA2, BLVRB, TFEC, CYTL1, SERAC1, STUM, DLX5, PGA5, SLC12A3, CLDN7, CFAP251, TP53INP2, SPX, BCL2L10, JPH2, SPATA31H1, COL14A1, CHDH, CD27, KDELR2, TSPOAP1, IL11, CHST1, SYN1, WNT10A, ZNF365, ADRA2A, GAS6, CHMP1B, CFD, IRF2BP2, B3GNT8, F11R, EVA1C, SNW1, VSTM5, ABHD15, CCDC146, SLC1A7, KLF16, MT-ND4, CSNK2B, GPR161, CNGA4, NANOS3, INPP5J, SMIM14, CRYM, MT-ND4L, FOXS1, CSDC2, TXNL4B, TRIM22, MS4A7, AMACR, SDC4, TP53I13, MARK1, TTR, DOK3, FAM110C, CHN1, RP1, PLEKHO2, C1orf54, ST3GAL6, TRMT61A, COL5A3, CYP27C1, HS3ST1, ATF3, JCHAIN, C1QTNF2, ANG, NEXN, IDS, KIAA1755, LILRA6, PLK2, RIMBP2, CACNA1A, EGFLAM, SGK2, PRB1, CLDN3, MAFF, DCUN1D3, ARG1, FNDC1, GLIPR2, ANO9, TUFT1, SMIM30, KAZN, TMF1, SENP3, PDLIM4, OXCT1, HSD3B2, CDH9, STOX1, ZNF107, APOC1, GDF7, COL24A1, WNT4, ANKRD18B, FZD2, CASQ1, VSX1, CADM4, BTBD1, KLHDC7A, LEPROT, FOXC2, CCDC85C, PYCARD, FN1, ZNF724, ZCRB1, IL1RAP, EDA2R, MT-ND5, NT5DC2, ZNF396, ZNF316, IGFBP3, MROH5, GCNT3, NLRP14, RUNX1T1, XKR7, BCL6, COL6A1, SIGLEC7, STEAP1B, SBK2, ZNF888, ZNF727, PEDS1, BAG2, SGCD, RAD9B, CIMAP3, PTPN13, NPIPB15, PTPRR, CXCL12, LAMA2, CXCR3, CENPW, CYBB, TIGD1, H3C11, HEMGN, EEF1D, MAN1C1, ARL6IP1, RAB40C, PRMT6, ATP8B2, EYS, PAX8, LRFN5, CRLF1, MT-ND2, CSMD2, SLITRK2, MT-ND6, DOK7, SMC4, NGFR, TENM3, TGFA, MUC13, HMGCR, MAL, MAP3K15, SLC51B, COL21A1, CA4, SALL4, ADAMTS12, IGSF3, DACT3, RPL22, FAM234A, GALNT17, NPIPB5, AVPR2, RAB23, XG, FOXH1, MT-CO3, STAR, RPP25L, SCRG1, P2RY10, TPM2, SOAT2, NPIPA1, CAMK1G, PKD2L1, NPIPA5, C3orf52, TMEM59L, RDH12, IGDCC4, DDX49, ATP6V1B1, COL8A2, COL1A2, ADAMTS4, SPIN3, SKA3, AKAP12, EID1, ATP13A5, HSD17B6, VTI1B, KLHDC8A, PYCR2, TRIM15, PDZRN4, COL3A1, ASTN2, REPIN1, FOS, CORIN, PLPPR5, SYS1, TFAP2B, NCAM2, CES2, GRPEL1, TRABD2B, CCDC8, DUSP1, CTSK, PIK3C2G, CX3CL1, ADAMTS14, THY1, ENTPD1, TUBB1, ANKRD39, HOXB8, HNRNPA1, CLDN11, KCTD11, ZNF732, DCAF8, GSC, ASB9, TOR1B, OR1N2, HSD11B1, TMCC3, MYL4, TMEM108, OR1L4, FAP, CPNE6, LPCAT3, CCDC158, CD83, SLC9A2, COL5A1, PROX2, IDI1, CD69, DNMT3B, KCNS1, IFITM3, GPR176, TIMP1, RAB17, PIK3R6, MT1G, H4C5, CYP21A2, FCGR3A
Column: jciinsight-11-209036-s265.xlsx-Supplementary_Table_9-Supplementary_Table_9_Differentially_expressed_genes_between_Control-NMccRCC_and_Metastatic-site_SRM-MccRCC

Genes (1742): NPC1L1, SFRP2, NRK, HSD3B7, FOXF2, MCCD1, LY6G5C, HCN1, TPSD1, RAP1GAP, EID1, SSUH2, ABCA6, ANKRD35, SCRG1, SLC35E1, IFIT3, CTXN1, TXNL4B, CD69, SLC15A2, CALCRL, RORA, LRFN5, CLDN1, IKBKG, SUSD5, ZNF761, TOR1B, SERAC1, CFHR3, GPX7, LRRC73, SLC1A3, C8orf48, CYP4F2, MAN1C1, GIT1, TOMM34, CNTNAP2, SPN, PPP2CA, CXCL10, CENPW, TMEM266, DHRS9, NLRP14, POSTN, THAP11, AP1G2, GPR35, VWCE, SPATA31H1, RBP7, HOXA1, TRPC6, KIAA1549L, NUDT3, PDPN, KRTAP5-9, CYP26B1, IMPG2, CEBPA, RBAK, CHMP1B, UMOD, TFAP2B, PLEKHN1, NFATC4, SHOX2, ERICH3, SDS, C9orf152, APOBR, CDKN1A, CACNA2D2, TPPP, SGK2, COL4A5, ZNF575, SLC43A1, CACNA1A, BPI, CCDC25, VIPR1, TK1, SYS1, CLDN11, BAIAP2L2, RHCG, ZIK1, C1QTNF6, RAB5C, CX3CL1, SMIM10L1, UBTD1, LOXL1, KIAA1755, CARD10, CCL8, SPAAR, CHRNA4, RASGRP2, GSC, SLC9A2, RND2, DPEP2, BLK, CHDH, LTBP3, SOX4, ING1, SAYSD1, SCN2A, SPTBN2, MRPL36, UGT2B17, SH3RF2, B3GNT5, FRRS1, DNAJA4, PRPH2, FGB, CRYM, FLNC, ADRA1A, TP53I13, INKA2, COL5A1, MMP28, TPK1, PKIA, DAPK2, EYA1, H4C1, OAZ3, IDO1, GABARAPL2, MEX3B, GSTM5, SHISA3, SYT1, CDCA7L, GABBR1, SLC30A10, LGR5, PTPRZ1, KCTD14, LACTB2, MYLK3, OGFRL1, TXNDC9, ZFHX4, IRF2BP2, ERBB4, IFFO2, SCN4A, ZCRB1, CHST9, RAB23, SHISA4, SGCD, PRDX2, PNLDC1, VWDE, HIF1A, HHIPL1, INPP5J, CD79B, AVPR2, EPO, VKORC1, ZFP57, TBC1D3L, FADS2, CORIN, REELD1, ATP5PD, ICOS, VSNL1, MB21D2, CTAGE1, SLC37A2, POTEF, H1-4, DPT, HILPDA, KLKB1, MT1G, TNFRSF25, TNFSF9, CNTN1, LRCH2, PICK1, SIGLEC8, SLC4A1, OAS3, SVOPL, CFAP251, CDKN2A, SPAG17, ZFP91, ZNF578, SPACDR, FADS1, PASK, CSNK2B, GRIA2, NTM, PLIN2, MXRA5, CAND2, ZNF385A, NNMT, KRT86, PCDHB2, FABP7, MMP24OS, EI24, MS4A2, TUBA3E, MLC1, TMEM213, GCNT3, UBE2U, RNASEK, SERPINA6, XKR7, MACC1, MMP11, NWD1, DCAF10, NHP2, PROX2, NPIPB15, OXCT1, TGIF2, TRMT10A, BLVRB, ZNF512, CHML, F7, PCDH18, ELFN2, ZNF852, CNGA4, LLPH, RASL10B, GBP5, GSDMC, VSIG1, SLC30A2, ST3GAL6, ADRA2A, CCDC158, HPCAL1, ORM2, PM20D1, FILIP1L, MROH5, KCNS1, DHDH, DAAM2, ANKRD2, CIB2, KIF1A, ZNF891, F11R, CRLF1, CCDC146, H2AC12, ACSM5, GPT2, COL6A2, STYK1, TMEM200B, OLFML2A, MYT1, TMED7, DNMT3B, PTGIR, CDKL5, CLCC1, SUSD4, CLDN3, DHRS7, CRYBB1, MMP2, DOLPP1, TAX1BP3, LIX1L, CHST1, SLC27A5, HNF1A, COX19, SHOC1, AGPAT1, SGO1, SCNN1B, GALNT13, TIMCC, NANOS3, CDH9, HNRNPA1, EFCC1, OAT, IFIT2, TIMP3, SERPINF1, PLCH2, PROSER2, IER5L, MEIS3, APOE, TMC4, KCNK17, LILRA6, H4C2, FANCB, TNF, SLAIN1, SOX12, MEGF11, ADAMTSL1, LHB, LRRC37B, MDFI, JKAMP, NEFL, CD83, PI3, DDR2, ASB9, MT3, GPER1, CAVIN4, HNRNPUL2, SH3BGRL2, AGTR1, CYP11A1, HMGA1, CPS1, PHB1, TMEM170A, CPXM1, TMEM200C, MAP3K15, CYP2E1, ADARB2, CHMP3, TMEM86A, ANXA3, ECI2, OPCML, SLC6A17, DTX1, RIMBP2, COA3, RDH12, ZNF395, THSD7B, PARP4, PROZ, TRIM13, EPGN, ZNF655, RNF186, RNF150, PTP4A2, NALCN, ABCA4, WDR83OS, ENDOG, TNFRSF14, UBE2F, TIMP1, POU6F2, OS9, STXBP5L, TMBIM1, MROH2A, MED11, TARDBP, ZNF114, POLN, PYCR2, MMP12, HLA-DOA, SPECC1L, EPS8L2, ZNF888, ALDH1A2, AXIN2, NIBAN3, KLHDC8A, EN1, MBD3, EMILIN1, OAZ1, SUPT4H1, SCARF2, SERPINI1, COL6A1, TMEM179B, PRKAG1, TMEM204, CAMK2N1, SLC12A8, GGTA1, NRXN1, GIPR, TFAP2A, PDE10A, IL1RAP, KCTD11, TNFSF12, EXOC3L4, H2BC4, TFPI2, ITSN1, CYYR1, PRTG, MRPS26, VGLL3, KRT5, GRID1, SLC43A3, RIOK2, MCHR1, ITGA9, ACP3, MTTP, PTK7, SMOC1, ZNF492, PLEKHO2, IL10, ANKRD62, PITX1, BLOC1S6, PSG4, CPEB1, OSBPL6, NAV3, TENM1, PDGFRA, TRIM55, SDR39U1, BMP2, ITGA10, FNDC4, MREG, PEX19, SLC4A11, CXorf38, AARS2, HMGCR, ADAM19, PXDNL, OAS1, CTSK, YWHAZ, ALDH1A3, NBPF8, TDRD10, PTRH1, NYNRIN, SLC5A3, EPHA10, URGCP, IYD, TEX29, EVI2B, SAXO4, ANKRD50, TGFB3, NEDD9, ZNF316, RPL35A, SLC35A4, ZNF30, CPTP, FXYD3, SLC14A2, RIMKLA, ADAT2, RFFL, SHB, NELL1, C5orf46, SKA3, CPZ, ANGPTL2, RAB7B, ITGA11, DOK7, COL13A1, TUFT1, S100A10, SLC16A1, VASN, APOL6, SPINK2, DCAF12L2, AGR2, S100B, EPPK1, KCNG1, UPB1, AHR, BOK, ANXA13, NSUN7, PDLIM3, PARG, TRIM71, SSC5D, MYO3B, SH3BP5, LOC107986837, FRMD5, HSD17B6, SLC13A4, ZNF677, PRSS12, CA4, ASTN2, PHTF1, SLITRK5, MYH13, SPATA22, MAGIX, SULT1A2, RAB42, STEAP4, NHLRC1, SHISA2, GOSR2, H1-3, PGA5, PCBP1, TUG1, MMP17, ZUP1, SHISA9, CHN1, DEGS2, KCNH3, CCT4, FAM131B, FASLG, SCN7A, MYL4, FAM216B, HRC, MDK, LOXHD1, DMRT2, CALCR, TLNRD1, SGMS2, MFAP5, TCAF2, AQP6, PLPPR5, TOR4A, BTNL9, GALE, SPSB4, GPR55, ARPIN, SIGLEC7, CFD, GPR4, BCL2L2, MAFG, MARK1, TMEM209, RBM14, TNFSF13, ANGPT2, RAB40C, SLIT2, VANGL2, SAMSN1, GFAP, FNDC5, LUM, COL8A2, SPATA13, FAM81B, RGS16, ARSI, CCNA1, PGF, VTI1B, CBLN4, NHEJ1, C3orf52, ADA, LHFPL4, H3C12, KDELR2, ATP2B2, SOAT2, MYOM1, FAM167B, ATXN7L3B, SNRPE, HEYL, SLC24A2, SLA, MMP9, STAC2, RAG1, PRRX1, PLA2G4A, CYS1, FN1, IER2, DUOX1, TPPP3, PCSK1N, PRRG2, MARCKSL1, CPNE6, NUDT12, CENPX, NKD1, GALNT16, MFSD6L, MSTN, ZKSCAN4, DERL1, PIP5K1B, CSTF2T, NHSL3, CDK20, PA2G4, MFAP3L, EPHA3, PDE1A, SBK2, DEXI, NXPE1, TRPV6, DPP6, RNF166, VAMP2, FAM177B, SALL4, SLC29A1, ALDH1A1, ZNF12, TMEM240, CDPF1, GMPPA, TRIM52, ZNF667, GPR176, JPH4, CCL28, POGLUT2, SCGB3A1, TRABD2B, ZNF211, NFAM1, FIP1L1, CIMAP3, SLC51B, CCPG1, TIGD1, BCL2L1, SRL, SSPN, RNF183, ZHX1, ADAMTS3, SLC35G2, GRPR, TAGAP, LAMTOR1, ZAN, PGAP4, H2AC14, ERAP2, CNTN2, SOWAHA, GRPEL1, TRPC3, MCFD2, NAA60, H3C11, SPATA21, ERLEC1, IRX3, ADAMTS4, RORC, RPL9, TFEC, ADORA3, PDGFRB, BEX5, PAFAH2, VSTM5, ZKSCAN7, RFX6, NR2E1, ARHGEF35, CCDC78, EGFLAM, PTPRR, UQCC5, DCUN1D3, TNFRSF18, LEPROT, EEF1D, CCR5, MYL9, GSTP1, H4C13, DDX19B, TMEM59L, FLACC1, IRX2, KIT, ZBTB1, FAM174A, SPEG, CORO2A, B3GNT8, MAP1LC3C, MT1F, CALB2, XG, CTSE, GXYLT2, LRRC58, MYOCOS, SERPINE2, PAX6, SELENOH, LRAT, STK32C, NUDT7, TMPRSS2, COL4A6, ANGPTL4, DUSP1, RGS1, XPNPEP2, ROS1, HINT2, TDRD9, JUN, RAD9B, SNW1, ACSM6, KAZALD1, CEACAM3, RHOV, PCP4L1, COL16A1, NECTIN4, KLF4, CYTL1, UBA5, PCOLCE, ATF3, TBC1D24, CADM4, FAM131C, PPP2R2C, ZNF471, CATSPERT, LPCAT3, JUNB, HOXB8, SLC38A5, LAMA4, SLC29A2, TNFRSF13B, ADAMTS16, CLN5, VSIR, TMEM108, GLIPR1L2, CFAP92, S100A11, PLCB4, ZNF676, H2BC14, ELOVL4, H2BC6, ZNF793, LAMB4, ALOX15B, NRXN3, CDKN2B, CREG1, LRRC1, PDXP, LTBP2, NPIPA5, ATMIN, THSD7A, ANAPC13, TAP2, PLEKHG4B, HCN2, LRTM3, AK4, SLC2A12, SPIN3, PKDCC, ERF, BMPR1B, WASF2, SLC1A7, PER3, GZMK, SMIM10L2A, PRB1, IDI1, SP6, PRMT6, ANGPT4, TXNDC5, MYRF, DPM2, FBXO15, SKIDA1, ADCY5, ETV7, PPP1R14A, BCL6, CCDC136, PDE6G, ETV4, CELSR3, GCK, ASTN1, ANKRD33B, SCART1, SYT7, ZNF727, APOC1, RHOH, NRAP, RPL22, ASB14, PHYHD1, IGFBP5, EPHB3, ZNF730, IDS, CDH4, HLF, PECAM1, TUSC1, ZNF541, C22orf42, SLC16A11, ZNF99, CNTD1, NALF1, VAX2, RFK, COL1A2, TMPRSS13, RASL11B, PIK3R6, SFN, GP1BB, TP53INP2, C1QTNF2, AMPH, GAS2, AQP7, COL9A1, BHLHA15, PLPPR4, EIF2A, EGLN3, ZNF281, NCAM2, FAIM2, NAPSA, CRYBA1, TBXA2R, RYR2, SERPINA12, C1orf54, CTLA4, LPAR5, ARPC1A, RRN3, FLCN, FAM13C, FAP, CHADL, COL11A1, PKDREJ, TAF9, VCAM1, ADSS1, STEAP1B, WNT5B, PSG6, SIX4, CLEC18A, RNASE3, PHKA1, MS4A7, ACY1, IRF1, NMU, ITGB6, OR1L8, H2AC17, ILDR2, TAP1, KLHDC7A, STOX1, KIRREL2, REEP1, SCN5A, TMEM119, CA9, ATP5PO, MTUS2, TWIST1, PRR13, CASQ1, PIGR, ULBP2, PDE4C, RPL26L1, MSANTD3, DNAJB13, ZNF396, PDLIM4, ENTPD5, CRCP, RIPOR3, MAL, TMBIM4, TST, DENND2A, EFHB, AFM, OAS2, GREM1, RAMP1, PPP1R15B, WNT4, MALL, PSD3, FKBP4, PON3, ADAMTS2, CDH11, KDM1A, ARL6IP1, NXPH3, TRIM15, ARF3, PCDH9, FAM169A, SPINK1, PCDH10, NOB1, LYL1, ROBO1, PLAU, GPR161, ADCYAP1R1, CSRNP1, NMNAT3, CCDC74B, ESRP1, SLC35A3, LCN2, IFITM3, TBX5, TSPOAP1, COL12A1, RAB17, POU3F3, MAFF, AMOTL2, TLL2, TIAM2, IQUB, UBXN10, SPTB, RPL26, WASHC1, SPATA18, CIMIP2C, STUM, EDA2R, CCDC150, PYGO1, FERMT1, CYP21A2, LZTS3, BEX1, RCAN1, HS6ST2, FHL2, FBN2, CA11, TRIM4, SRCAP, H4C3, CES2, MDGA1, FIBIN, COMP, STXBP5, RP1, GDF15, IFIT1, OLFM2, TRIM39, PAX8, TENM3, CD28, SEMA5B, TBX2, B4GALT4, GPR162, CCBE1, INSYN1, FNIP1, TMF1, BLOC1S5, FOXH1, FGF9, ALDOC, LY96, LIPJ, GTF2A2, INAFM2, OR51E1, HSPB6, ZNF404, EYS, MTAP, PARM1, SYCE1, LRR1, OR52W1, CCSAP, VNN1, HLA-DQA1, TMEM252, SCARA5, FCGR3A, CECR2, SMG8, SP2, TBX18, FRZB, DNAH11, HSD11B1, SPDYE6, CMPK2, GLIS2, TPRG1L, PNMA2, RAD51AP2, GJC3, TMEM132A, TTR, DDC, TRIB2, HPSE2, ADAM33, TCEA3, SEMA3B, NIPAL4, ATP13A5, TNNI2, CCN3, NT5M, COL1A1, MIF, CLDN12, ELANE, AK2, TERT, PHYHIP, FAM234A, ITGBL1, CPT1C, MRPL30, SEC14L6, MEOX2, ATP8B2, MACROD1, ZCCHC12, ADAMTS14, ZNF423, ANK1, CCDC80, GDF7, UBE2W, ITPRIPL2, CILP2, TUB, ACTA2, CDH12, TREML1, THY1, LRRC8C, SYN1, TBX21, MST1R, VMA22, RBM12, ZNF493, HEMGN, RNF103, TMSB15A, ANTXR1, EIF4ENIF1, ENO1, TP53INP1, HRCT1, IL11, ORM1, PYCARD, ATP8A2, MACROD2, TNFSF4, NTNG1, ZFR2, SMIM14, TNFRSF10C, MAP7D2, RFX8, ZNF501, NAALAD2, NCEH1, SMC4, INHA, MRPL4, FAM184B, BCDIN3D, P2RY10, DGKI, RANBP3L, SORCS2, SLC67A2, TUBA1A, GPRIN2, PTTG1IP, COX8A, SERPINE3, KIAA1143, PPP1R36, HSPB7, FAM110C, EDNRA, ADAMTS12, KREMEN1, FBXL3, GNLY, TRAPPC5, CST7, BMP7, CD19, SENP3, SLC39A4, PTH2R, SMIM30, COL7A1, PVR, CCDC85C, GPX8, TEX261, GJB7, GADD45G, KLHL4, PRC1, TMOD1, GRHL2, PRR5, HS3ST1, JPH2, CLN6, KCNAB3, SLIT1, FUT3, ASIC3, TPM2, GPR83, GABARAP, RECQL4, NKTR, RIPK4, CKB, MPZL3, CBLN3, NXF3, AFP, WIPF1, DCAF8, EQTN, GPR137C, TMEM71, CREB3L1, CAMK2A, NID2, SYCP2, CLDN4, PRR7, ANKRD39, COL14A1, LY6K, PELO, COL21A1, OSM, ACAN, POU2AF3, FCER2, GRM6, NXNL2, SCML2, ZNF107, CHERP, SLC12A3, H1-5, PABPC5, EYA2, HSD3B2, RPL5, RASGRF1, BAG2, PRR29, RTP4, CYP3A5, VSX1, SERF2, LAMA2, SLITRK6, STX11, OLFML2B, C1orf115, ARRDC1, FOXC2, NACAD, ROR2, SLC29A4, L1CAM, MFAP4, DSC3, SLC38A3, SLC45A1, SLC52A3, MUC13, SPX, MUC6, TMEM139, SCG2, PRDM1, NPIPB4, DNALI1, PAK3, CPNE4, AKAP12, NEXN, YBX2, DDX19A, LAMB1, CD96, KLF16, HAPLN3, TMEM91, EFNB3, CD70, TES, KIF5A, DEPP1, NECAB3, PAG1, ARHGAP20, CD300C, AMDHD1, TMEM225B, RPL39L, BTBD6, ARRDC3, EHHADH, RASL12, PLK2, WFDC1, BACE2, ZNF365, DENND10, XPC, PPP1R1B, ORAI1, ABCA13, CRTAC1, BRI3BP, MXD1, ASCL3, GSTM1, ATF5, AVPR1B, ZNF418, MAFK, FST, CBX2, BTN1A1, HLX, RCOR2, BET1, CD3D, TRMT61A, ANO5, RPL17, SFTPB, TMIE, AKAP14, CCN2, ANKRD31, RASSF6, PTGER2, NT5DC3, CCR7, CAPN8, CCDC163, CSMD2, ZNF706, ENTPD1, LYSMD4, SLC22A23, MAMSTR, NINJ1, OR2AT4, ABLIM3, PLCL1, KRT80, HAS2, RGMA, PRRT1, FGL2, APOBEC3H, CCL5, CCR10, NAP1L3, DIO2, NT5DC2, TGFA, ITGA5, ICAM3, EVA1C, OLR1, UGT1A6, ISM2, OR1L4, TMT1A, GOLGA7, FBN1, SMARCC2, ARG1, FOXL1, CTSD, EGFL6, MSX2, JAM2, FHL1, H2BC26, SRSF2, TSNARE1, LDHD, MYO18B, RPP25L, GLIPR2, TNFSF11, DLG2, IGFBP3, ABHD15, CDC25A, FBXL16, LRIF1, H4C4, RUNX1T1, ZNF585B, CDH18, AMACR, TMEM88, MYOZ1, PGCKA1, DEDD, LRRN1, MICAL2, COL5A3, LAMP5, IGDCC4, FZD2, KEL, MANEAL, EEF1AKMT3, DUOXA1, AQP3, MAOA, TMCC3, C1orf74, C2, FDXR, RAPGEF6, TEX13C, SLC9A4, FAM53B, OPALIN, BMPER, DLX5, MFSD2B, PRMT8, TMEM109, OR1N2, PPFIA2, BSPRY, TTC22, GYS2, RGS6, TZMP1, ZNF850, KRT18, RRAGC, STX16, H2AC25, COL3A1, PSG5, FOXS1, PSG1, GRIN2A, CNKSR2, COL9A3, TRIM14, NCBP2AS2, FOS, EPHX4, KCNIP1, CCDC91, ALPI, ISG20L2, CTRC, SIX1, NAMPT, RPL15, ZNF98, TMEM45A, SMN2, AHDC1, CCDC107, PXMP2, ADAMTS18, MYL6B, ABI3BP, GPR37, SLC5A2, BCL2L10, LVRN, MRGPRF, H4C5, BFSP1, STMN2, GLI1, AEBP1, STMN3, SPACA9, BIRC5, TRPA1, NPIPA1, FA2H, S100A5, CORO2B, WNT10A, COL6A3, TBX6, ZNF146, LTK, ATP6V1B1, H2BC13, NUP62, EPHB1, TMIGD3, ASPA, TAGLN, SH3BP1, GCNA, RYR1, ARHGEF16, LMO3, MBLAC2, DNAJC5B, ABCA8, GAL3ST1, HPSE, MMP19, DACT1, HOXD1, HOXB2, ANO9, ZNF37A, PPP3R1, PLPPR3, ZNF732, TM4SF18, NPIPB5, ZBP1, UFC1, CXCL12, RGL2, TMEM236, NOD2, PIANP, PDZRN4, SV2A, HTR1F, SLCO4A1, INHBA, GOLGA6L10, KIF19, HPX, PRSS2, FLRT2, ARL17B, HLA-DMA, RHD, CASQ2, TMX2, TRIM22, OTUD3, COLGALT2, NOTCH3, TFPI, BTBD1, FKBP11, DPP4, HEXA, LIPG, PCDHGA1, SERPINA1, ARPC3, GFRA2, ZSCAN30, MMP16, SLAMF1, TYMS, SC5D, LPAR6, IPO4, CDH20, NALF2, TXNDC2, CAMK1G, CHL1, EPB42, SSC4D, KCNE3, ADO, BHLHE22, SPATA2L, CILP, SCGB3A2, ZNF724, CSDC2, ANKRD18B, KCP, MGARP, PTPN13, CHRM3, CYBB, FBXO17, GNG4, PLPP3, LRRC15, ST8SIA5, TMEM205, BTF3L4, LFNG, ZNF45, UBE3A, FPR2, ZNF383, CEBPZOS, PRAME, ZNF300, LSM11, FKBP1B, BCL11A, RNF122, BEX2, DHRS11, DACT3, EBF3, DDIT4L, TDO2, HOXC10, DIO1, RTN2, PKD2L1, PRRX2, ATAD3A, ALDH3B1, DOK3, HEATR9, MOXD1, CHST13, SHH, CRISPLD1, CAVIN2, SLC14A1, COL5A2, RITA1, MOB4, ACSS3, CXCR3, NGEF, FNDC1, CD27, PHLDA1, BTLA, SLC7A10, TAS2R10, HORMAD1, RNF180, KCNF1, GPR157, WTAP, LIPH, MYOZ3, ATP6V1E2, ZFAND2A, PCDHGC3, PSMA1, PIK3C2G, REEP2, FSCN3, TIMM23B, PIGBOS1, CCDC8, SLC6A4, REPIN1, ZBED1, PEX10, SVEP1, LUC7L2, ZIC2, COPZ2, APOD, ANXA1, KRT7, SPATC1L, WWC1, AMDHD2, GALNT17, FOXA1, DDX49, SHF, HTRA3, DKK3, FAM162B, CSRNP3, STX1B, HPN, NBPF10, NOL3, PKHD1L1, FGD1, KLB, RRM2, RNF32, ADAM2, GATA2, TGFB1I1, GAS6, CLDN7, PLS1, TUBB1, IGSF3, UGT3A2, PEDS1, PRKG1, CFAP263, CYBRD1, PMVK, SNPH, ANG, GPR132, GSTK1, FER1L5, IGFN1, FKBP1A, PSD2, SPIN2B, MALT1, IL12RB2, PLCE1, NGFR, STAR, SDC4, TMEM232, PLXNA4, IL1R2, GRIK3, ELAPOR1, SLITRK2, ME3, CYP27C1, ADAM23, GGACT, WLS, CDNF, ZNF334, UPP2, NEXMIF, TNN, JCHAIN, ASIC1, CLEC10A, HTR1B, ANKRD24, COL24A1, NPIPB11, SPOCD1, LILRA5, OVCH2, KAZN, ADAMTS15, CRABP2, PCDHGB7, GPR63, TUBA1B, GLI2
Column: jciinsight-11-209036-s265.xlsx-Supplementary_Table_9-Unnamed_1

Paper: PMC13596717 (part 2 of 3)
